Paper: PMC8974692
Source: Rummagene, which extracts columns of genes from supplementary tables. Genes are given as human symbols even where the study used another organism, and not in the table's order.

Column: falgy-02-738741.nxml--Unnamed_1
Caption: using https://clinicaltrials.gov, for 5 of the highlighted genes [GATA3, IL1RL1, IL33, SMAD3, and TSLP (**Table 7**]  Known drug interactions and molecules currently in clinical trials of 37 candidate causal genes and five predicted genesAAGABBACH2CD247CD274CLEC16AD2HGDHDEXIFLGGATA3GNGT2GSDMBHLA-DQA1HLA-DQA2HLA-DQB1HLA-DQB2IL18R1IL1RL1IL33IL37IRAK4IRF1KIF1AKIAA1109LRRC32MSL1MUC5ACORMDL3PDCD1PDCD1LG2PGAP3RORARPS26SLC22A4SLC22A5SMAD3STAT6SUOXTSLPWDR36ZAP70ZBTB10ZNF652
Genes (22): BACH2 BLTP1 CD247 CLEC16A D2HGDH EMSY FLG GATA3 HLA-DQA1 HLA-DQB1 IKZF3 IL33 IL33R MUC5AC RAD50 RORA RPS26 SMAD3 STAT6 TSLP WDR36 ZNF652

Column: falgy-02-738741.nxml--Unnamed_2
Genes (95): AAGAB ACSL6 AGER ANKRD6 ANXA2 ARL5C ATF6B BACH2 BLTP1 BPGM BRCA2 C15orf61 CAMK4 CD247 CDK4 CLEC16A COL11A2 CREG1 D2HGDH DEXI DXO EEF1AKMT3 ERBB3 ERMP1 ESYT1 FLG FOXB1 GABRR2 GAL3ST2 GATA3 GDF11 GNGT2 GSDMA GSDMB HLA-DOB HLA-DQA1 HLA-DQA2 HLA-DQB1 HLA-DQB2 HLA-DRB3 HOXB4 ICE2 IKZF3 IL13 IL18R1 IL1R1 IL33 IL33R IL4 IRF1 KIF1A KPLCE LRRC32 LY6G6D MAP2K1 MAP3K7 MPC2 MSL1 MUC5AC NEMP1 NEU1 ORMDL3 P4HA2 PDCD1 PFDN6 PGAP3 PHOSPHO1 PRAC2 PRM1 RAB5B RBMS2 RNF41 RORA RPS26 SELENBP1 SEPTIN8 SLC22A4 SLC22A5 SMAD3 SOWAHA SPRYD4 STAT6 STMN1 SUOX TEKT5 TMEM232 TMEM92 TNNT3 TPD52L3 TSLP TUFT1 WDR36 ZBTB10 ZBTB39 ZNF652

Column: falgy-02-738741.nxml--Unnamed_0
Genes (42): AAGAB BACH2 BLTP1 CD247 CD274 CLEC16A D2HGDH DEXI FLG GATA3 GNGT2 GSDMB HLA-DQA1 HLA-DQA2 HLA-DQB1 HLA-DQB2 IL18R1 IL33 IL33R IL37 IRAK4 IRF1 KIF1A LRRC32 MSL1 MUC5AC ORMDL3 PDCD1 PDCD1LG2 PGAP3 RORA RPS26 SLC22A4 SLC22A5 SMAD3 STAT6 SUOX TSLP WDR36 ZAP70 ZBTB10 ZNF652

Column: Table_1.docx-2-Gene
Caption: Figure. A full list of PheWAS terms and Beta and P-values are available in **Supplementary Table 1**  Click here for additional data file
Genes (36): AAGAB BACH2 BLTP1 CD247 CLEC16A D2HGDH DEXI FLG GNGT2 GSDMB HLA-DQA1 HLA-DQA2 HLA-DQB1 HLA-DQB2 IL18R1 IL33 IL33R IRF1 KIF1A LRRC32 MSL1 MUC5AC ORMDL3 PDCD1 PGAP3 RORA RPS26 SLC22A4 SLC22A5 SMAD3 STAT6 SUOX TSLP WDR36 ZBTB10 ZNF652

Column: Table_1.docx-4-GENE
Caption: Figure. A full list of PheWAS terms and Beta and P-values are available in **Supplementary Table 1**  Click here for additional data file
Genes (25): BACH2 BLTP1 CD247 CLEC16A FLG GATA3 GSDMB HLA-DQA1 HLA-DQA2 HLA-DQB1 HLA-DQB2 IL18R1 IL33 IL33R IRF1 MUC5AC ORMDL3 PDCD1 SLC22A4 SLC22A5 SMAD3 STAT6 SUOX TSLP WDR36

Column: Table_1.docx-7-Predicted_gene
Caption: Figure. A full list of PheWAS terms and Beta and P-values are available in **Supplementary Table 1**  Click here for additional data file
Genes (20): ATXN1 CADPS CASP14 CD274 CRLF2 IL18 IL1RAP IL37 IRAK4 KCNJ4 MAGED1 PCSK6 PDCD1LG2 PRL SMAD4 SOX4 TMBIM6 TMED1 TSR2 ZAP70
